Paper: PMC4370808
Gene lists read by software from the paper's tables and supplementary files (Rummagene). Names were converted to human gene symbols, whatever the organism studied; row order is not kept.

Column: v1.xml-Table_2-Locus
Genes (5): PNPLA3, RAMP3, SOCS2, SUGP1, UGT1A1
